Gene lists read by software from the paper's tables and supplementary files (Rummagene). Names were converted to human gene symbols, whatever the organism studied; row order is not kept.

Genes (11): PPL CDKN1A RUFY3 PCDH19 HPRT1 ESR1 AR TET3 NOVA1 PGR TFF1
Column: 41398_2024_2783_MOESM1_ESM.pdf-1-Taqman_Probe

Genes (69): CNTNAP4 CPB2 MEIS1 GALNT14 ZIM2 CADPS2 MARK1 NYAP2 KYNU CMTM8 NOS1AP KLK15 CDH18 NALF1 ARAP2 GABRA5 CDH19 OCA2 PTPRD FLG TMPRSS3 HLA-DRA ESRRB SLC37A1 SFMBT2 FRK GABRG3 AOAH SKAP1 NEBL IDO1 LHX2 PAX3 NMNAT3 KCTD16 ARPP21 UGT1A4 PDCL2 ACTC1 GPR26 SYT16 TTC29 VAT1L TMEM182 THSD7A CD300LD UGT1A3 UGT1A5 ZNF804A JAKMIP2 TSPAN8 LYLDT1 SV2C CHGA HS6ST3 RUFY3 TEC ST6GAL2 BMP5 SERPINA3 TTC12 TTC6 HOXC5 TMTC1 ARHGAP28 UNC93A FSIP2 PAX6 CRISPLD1
Column: 41398_2024_2783_MOESM4_ESM.xlsx-AFvsFC_genes-Unnamed_0

Genes (62): EPGN SCN11A CLRN1 KCNK16 OR51B5 TMPRSS4 LHX8 KRTAP11-1 OR10H2 AGPAT1 KCNK18 HSPB9 CRHBP COMP TMEM187 KRTAP26-1 HOXB1 HCFC1 GK2 CHRM2 TMPRSS3 HOXB3 SLC22A2 RUFY3 ARHGAP28 PMAIP1 APBA2 FGD5 HOXD10 MCTP2 CRYGB VXN ST6GAL1 OR1M1 OR5A2 NPAP1 SLC16A4 S100A8 FAM181A GSTO2 ZNF608 ZNF714 OR10H1 OXTR PNLIPRP1 OR4D1 OR2B11 AGBL1 DTHD1 ANKRD7 ZIC4 BTNL8 CCR3 FRK SPATS1 HOXB2 VCX3B OVCH1 TBX5 HOXB6 FERD3L RNF5
Column: 41398_2024_2783_MOESM4_ESM.xlsx-AFvFC_promoters-Unnamed_0

Genes (401): DNAAF6 OGT LAMP2 AGPAT1 EOLA1 PDZD11 FUNDC2 FTSJ1 PHKA1 PRPS2 POU3F4 TIMM8A MAP3K15 WDR13 MAOA FMR1NB KIF4A ATP10B BEX2 RAB41 TSPYL2 NEK6 SCML2 MACROD2 TRIM58 MPP1 NEXMIF PLCE1 POF1B FAM199X TSPAN7 THUMPD3 TAF1 ARX DACH2 CCDC22 MORF4L2 OR2A2 DCAF12L2 TLE1 RPS6KA6 PLP2 BCOR PABPC1L2B ELK1 ADPRHL1 TFE3 ZNF81 BRS3 BEX5 CHIC1 MAP7D3 ZNF674 POLA1 PBDC1 CLIC3 VBP1 HRNR RTL8A IL1RAPL2 G6PD IRAK1 PPEF1 TBL1X PRAF2 RP2 SLITRK4 VSIG1 LAS1L RTL8B ZBTB33 PIN4 PIM2 HMGB3 BEX4 RHOXF1 NUDT10 MID1IP1 MED12 LMO3 FMR1 HUWE1 GPRASP2 ARMCX1 SLITRK2 ARMCX3 CMC4 PPP1R3F GPC3 TAB3 USP27X NDUFB11 PIGA RRAGB HOXB1 ELF4 IGSF1 ROBO2 IKBKG SLC9A6 DNASE1L1 CD40LG GPC4 NHSL2 FAM47A YIPF6 EMD SOX6 NDUFA1 PAGE2B DKC1 ERAS CA5B TMEM204 UBQLN2 CASK C1GALT1C1 UBE2A PABIR3 DOCK11 APOO BRCC3 RTL5 GRIPAP1 OR10A4 TSC22D3 ZNF679 HAUS7 ETFRF1 TAF9B XKRX NPAP1 OPHN1 UXT TMEM47 OR51B5 XIAP LANCL3 CCDC120 SRD5A2 ZIC3 PFKFB1 GNL3L RADX SCML1 NONO ASB18 DAOA SMS MAGEB4 AMPD1 EDA ACSL4 SOX3 FOXP3 LSP1 DGKK AKAP4 KRABD4 WDR44 GAGE2E ARMCX5 ZDHHC9 LDOC1 RPL39 COX7B ATP6AP2 COMP TMEM185A KCNMB2 HCCS SAT1 CHST7 NRK NUP62CL FLNA KCNK18 FGD1 PHF6 USP51 THOC2 EFNB1 FAM47B BCORL1 PDK3 FOXO4 CXorf58 PCSK1N PCDH19 PDE4D MOSPD2 VCX3B ZXDB TNNT3 NSDHL SUV39H1 SYN1 OR10V1 HDAC6 WDR45 PHF8 BEND2 OTUD5 ARHGAP28 PNCK ZMYND8 MTCP1 SPIN4 ACOT9 IDH3G ARAF GPR101 SHROOM4 POM121L12 MAGT1 PLXNA3 AGBL1 PAGE2 MOSPD1 SH3BGRL SPIN3 MAGEB1 GSPT1 SLC25A14 RPA4 OR5D18 OR2AG2 HMGN5 OPN1LW NKRF MS4A13 PGK1 PDHA1 CSTF2 LUZP4 CAPN14 MMP26 AOAH TSR2 RBMX2 GLA SASH3 CPXCR1 RPL10 FAM47C TIMM17B EOLA2 MAB21L2 ERCC6L RPL36A RAB39B ZCCHC12 MCTS1 RAP2C GABRQ MGST1 IGBP1 GRIK2 HOXB2 CNKSR2 BCAP31 DUSP9 SPATS1 DDX53 CLDN2 MAGEB17 SYP RLIM ZMYM3 SLC9A7 MAGEA10 FAM120C OTUD6A MAGEH1 BRWD3 SLC16A2 ZC4H2 ZNF41 HMGB4 OR51T1 STK26 MAGED2 TREX2 ESX1 OR51A7 VMA21 RBM10 DYNLT3 YY2 HTATSF1 HPRT1 TMSB15A MSL3 ZNF182 FLG APEX2 FGF13 MID2 LAIR2 TCEAL2 PPP1R2C RNF5 ATRX BEX1 ZNF449 SOWAHD PLAC1 PQBP1 SRPX NR0B1 GDI1 HDAC8 MBTPS2 MAGEA8 RBM3 SLC25A53 GAGE2A P2RY4 VCF2 RNF128 HNRNPH2 CETN2 PRRG1 PRDX4 HDX GPRASP1 GAGE2C SH2D1A TMSB15B ARHGEF9 OR2M5 SHISAL1 UTP14A STAG2 ATXN3L SLC35A2 DGAT2L6 ZNF711 FANCB KLHL15 BMX CT83 AMER1 PGRMC1 TCEAL1 RPS6KA3 CCDC160 FLG2 MTMR1 MECP2 MMGT1 PRICKLE3 RNF113A DIPK2B PTCHD1 ZNF275 TBC1D25 SLC25A43 KRTAP26-1 FAM9B TBC1D8B LAGE3 BGN SPACA5 FAM50A GAB3 UPF3B SSR4 NALF2 KRTAP13-1 RTL8C KLF8 GPR143 ZNF75D CD24 ATG4A MORC4 ABCD1 PSMD10 SPIN2B KIF2B SNX12 CDC42EP3 SLC10A3 FAM3A SLC38A5 RIPOR3 TEKT3 PHEX PCDHB7 GPRASP3 DLG3 TRMT2B PHKA2 CLCN5 CCDC60 GAGE8 PORCN LONRF3 GK NKAP
Column: 41398_2024_2783_MOESM4_ESM.xlsx-FCvMC_promoters-Unnamed_0

Genes (136): HLA-DRA THSD7B SCML2 AJAP1 SLC25A5 TMEM255A BCLAF3 USP9X FBN2 COL4A6 MID1 PHEX CNTNAP5 NLGN4Y ATP7A MAMLD1 MEIS1 CSMD2 NBDY SLC24A3 PIEZO2 LAMA1 BCOR SFMBT2 HRNR HDAC11 HDAC6 SAT1 NEBL PIN4 CD24 STK26 NDUFB11 ADAMTS17 TIMM17B RPL10 NLGN4X POLA1 TMEM164 MAP2 BTK SDK2 PDE10A PABIR3 NXT2 CLNK KYNU RRAGB RNF128 LONRF3 GALNT14 ARAF CUL4B PCDH9 SHROOM2 ZMAT4 FAT3 NOS1AP IKBKG APBB1IP MALRD1 ATP10B DIPK2B CADM1 CPB2 MAGED2 MED12 ST6GALNAC3 CDKL5 DSCAM NALF1 GPC3 GRIPAP1 GATA6 TIAM1 WSCD1 BCORL1 MEGF10 PLXDC2 EFHC2 ZNF275 NMNAT3 NKD2 GRIK2 PHKA2 KCNH1 PLXNB3 OCA2 GPR143 MBNL3 LSP1 NPSR1 CA5B TEC AXIN2 AGBL1 SOX6 CLCN5 ARHGAP6 ADGRL3 CD300LD MAGIX NDUFA1 GABRG3 THSD7A PLXNA3 HS6ST3 TBX3 HLX LCP1 SYT16 NYAP2 VAT1L MGAT5B KCNH5 ARX GAGE8 MACROD2 FLG GPR26 FPGT-TNNI3K ZFPM2 ADGRG2 PCDH7 REPS2 CADPS2 TNMD GCNA PIR WDR45 CCDC180 TBL1X ROBO2 AOAH ANO2 OR51B5
Column: 41398_2024_2783_MOESM4_ESM.xlsx-FCvsMC_genes-Unnamed_0

Genes (72): PGBD5 CPNE8 ZIC4 ZFPM2 CADM1 GRIK2 NALF1 THSD7B AXIN2 HS3ST2 DOK5 WNK4 GATA6 DUSP6 SYNDIG1 CLNK USP43 ZNF804A AJAP1 FAT3 NKD2 TNFAIP2 PCSK2 TIAM1 CDH10 CNTFR SEMA3E PLPPR1 NHERF2 RSAD2 METRNL HDAC11 RELN IDO2 KCND2 IRX1 RASL11B NPSR1 PLA2G2F PPARG MSC APBB1IP DLG3 IDO1 SH3GL2 HOPX CDH18 ITGAV LGR4 CRISPLD1 PDE1A RGS7BP DDAH2 CADPS PLCE1 KCNH1 OAF NBEA LSP1 PTPRE ZPLD1 PCDH7 CYP2E1 TLL1 HLX CSMD2 WNT11 EPHA3 C1orf198 ZNF497 ZMAT4 ST8SIA4
Column: 41398_2024_2783_MOESM4_ESM.xlsx-MCvsTM_genes-Unnamed_0

Genes (52): EDNRA HS6ST2 C6 PRDM9 MBL2 HOXB2 PLD6 LSP1 PLA2G2A TMEM204 GRIK2 GRAP2 SOX5 TEKT3 HMGB4 TWIST2 TBX1 TBX15 CLNK BOLA2B BOLA2 MSR1 CLDN15 TRDN CCRL2 DCN TAGLN3 YPEL4 ZIC1 ADPRHL1 PM20D1 UACA MYH2 EPS15 GSTO2 DLG3 FOXL1 MYL9 SULT1C4 NEK6 DMGDH GSTM5 KCNMB1 EVX1 ZIC4 SERPINA10 CDC42EP3 RIPOR3 APOBEC3F RBPJL TIAM1 HPN
Column: 41398_2024_2783_MOESM4_ESM.xlsx-MCvsTM_promoters-Unnamed_0

Genes (84): CKB SOX12 PLA2G15 GUCY1A2 PPARGC1A SERPINA3 NF2 AR THSD8 TEX14 PSG2 ZNF184 MAPK3 CAMK2B NTRK2 UTP14C OPHN1 FZD3 MPC2 ADPRH MTM1 ATP6V0E1 EGLN1 TSLP MECOM COL10A1 EBF4 MYRF INHBB DOCK4 PLEKHA7 TACR1 NETO2 HOXB3 TBX1 DCAF6 RNF144B ANK1 STC1 PRKD2 PDK1 TGM5 TMEM176B AP5Z1 EPB41L4A MAP7D2 RBKS ZNF853 TBC1D3 PWP2 PITX1 SPX MEST RUNX1T1 FHL1 POLR2L HLA-DPA1 FGFBP3 GALNT5 HHIPL1 PTMA DOCK3 ZNF627 RUFY3 LRP4 SLC31A2 ELFN2 ZNF711 ZCCHC3 ADCY2 PLPP2 PCDHAC2 PAPPA2 PCSK5 TET3 LIPE NOVA1 RASL12 SMO USH2A MMP1 LHX8 S100A1 CYB561
Column: 41398_2024_2783_MOESM5_ESM.xlsx-AFvFC_05-Unnamed_0

Genes (45): ZRSR2 PDE4DIP RUFY3 CLEC12A ZMYND12 PLCE1 QPRT A2M PHKA1 DOCK4 UTP14C KCNJ8 MMP1 MLPH PPP4R2 IL7 USP53 FGFBP3 NLGN4Y PSTPIP1 FBN2 KDM6A SAMD5 NETO2 COL10A1 NLGN1 EIF1AY EHD3 TMEM130 FGF9 SOX12 MTM1 SLC41A2 IGF1 KCMF1 CLEC2A NOVA1 PI16 CITED4 LGALS9 SOCS1 ADAM8 CDH18 HRCT1 SDK2
Column: 41398_2024_2783_MOESM5_ESM.xlsx-MCvFC_05-Unnamed_0

Genes (92): MC4R TMEM130 TSHR SERPINA3 DENND1A RAB6B FASN HNRNPL SYT12 EBP KCNJ8 SMIM29 INSYN2B CUTA TEDC2 MGP TNFSF10 CTSD IGF1 PERM1 FOXO1 NKX3-2 SLC2A12 SORBS1 WDR76 LGALS9 FCMR TBC1D3K SLC16A1 FOSL1 GLMP FCHSD1 CBARP NOC4L SPRY4 LRRN2 FUS FXYD5 PCDHGA6 ACP5 SUSD6 PPP4R2 CD63 TLE2 NPIPA5 GPR3 ABCC9 NAGA QPRT FGF18 HRCT1 SUSD2 NPC2 COL3A1 PSG2 NRIP1 CDH18 OSGIN2 RTTN SIAH2 CHEK1 SPRED3 CTSZ AP1S1 CBX8 DES TCF7L2 SHOX PAFAH1B3 SPOCK2 CPNE2 TRAFD1 GPR146 COL13A1 ETS2 PRR15 UBE4B ELFN2 NETO2 B3GNT5 DEPTOR NRN1 CLN6 SMO SFT2D2 KLHDC3 BMP6 ERN1 DIAPH2 KIF5C A2M PI16
Column: 41398_2024_2783_MOESM5_ESM.xlsx-TMvMC_05-Unnamed_0

Paper: PMC10821879
